Paper: PMC8254335
Gene lists read by software from the paper's tables and supplementary files (Rummagene). Names were converted to human gene symbols, whatever the organism studied; row order is not kept.

Column: 12935_2021_Article_2007.nxml--Gene
Caption: MMP7 displayed significant prognostic values by the multivariate Cox proportional hazards regression model (Table **2**)  Association between the ten gene signature and overall survival of GC patients in GSE15459HR (95% CI)AGTSERPINH1WNT2LIPGPLAUCOL1A1MMP7MXRA5CXCL1COL11A1
Genes (10): WNT2, COL11A1, MMP7, LIPG, AGT, COL1A1, MXRA5, SERPINH1, PLAU, CXCL1
